Paper: PMC12394449
Gene lists read by software from the paper's tables and supplementary files (Rummagene). Names were converted to human gene symbols, whatever the organism studied; row order is not kept.

Column: 41598_2025_Article_15921.nxml-Table_1-Degree; 41598_2025_Article_15921.nxml-Table_1-MNC; 41598_2025_Article_15921.nxml-Table_1-EPC
Genes (9): AKT1, CASP3, EGFR, IL1B, IL6, JUN, NFKB1, PPARG, PTGS2

Column: 41598_2025_Article_15921.nxml-Table_1-MCC
Genes (9): AKT1, CASP3, FOS, IL1B, IL6, JUN, NFKB1, PPARG, PTGS2
